Paper: PMC3712015
Gene lists read by software from the paper's tables and supplementary files (Rummagene). Names were converted to human gene symbols, whatever the organism studied; row order is not kept.

Column: pone.0068005.s002.docx-0-Uncorrected_p-values
Caption: region both with and without a Bonferroni correction for multiple tests are summarized in **table S2**  Comparison of average myriapod amino acid conservation values for all 13 protein-coding amino acid alignements.(DOCX)  Click here for additional data file
Genes (11): MT-CO3, MT-CO2, MT-ND1, MT-ND2, MT-ATP8, MT-ND4, MT-ND5, MT-ND6, MT-CO1, MT-ND4L, MT-ND3
